Gene lists read by software from the paper's tables and supplementary files (Rummagene). Names were converted to human gene symbols, whatever the organism studied; row order is not kept.

Genes (12): EP300, FBXO21, FCF1, GNAI2, HYAL1, PAFAH1B1, PTCH1, RASSF1, SIPA1L1, TMEM106B, TTC12, ZDHHC5
Column: 41398_2019_437_MOESM2_ESM.xlsx-Table_S2-Unnamed_3
Caption: summary statistics from five independent GWAS for the following complex traits: Neuroticism (n = 274,**1**)  Supplementary Tables

Genes (10): AS3MT, CNNM2, COA8, KLC1, NDUFAF2, PLA2G15, PRMT7, TSNARE1, ZFYVE21, ZNF439
Column: 41398_2019_437_MOESM2_ESM.xlsx-Table_S3-Unnamed_3
Caption: summary statistics from five independent GWAS for the following complex traits: Neuroticism (n = 274,**1**)  Supplementary Tables

Genes (18): AZGP1, CEP57, CSE1L, ERBB3, FARSA, IP6K2, MON1A, MTRFR, NEGR1, NOLC1, PTPRF, RGS12, RNF123, RPS26, SMARCC2, STAU1, SUOX, ZNFX1
Column: 41398_2019_437_MOESM2_ESM.xlsx-Table_S4-Unnamed_3
Caption: summary statistics from five independent GWAS for the following complex traits: Neuroticism (n = 274,**1**)  Supplementary Tables

Genes (10): APOC1, APOC4, BCAM, BLOC1S3, CEACAM19, NECTIN2, PVR, TOMM40, TRAPPC6A, ZNF296
Column: 41398_2019_437_MOESM2_ESM.xlsx-Table_S5-Unnamed_3
Caption: summary statistics from five independent GWAS for the following complex traits: Neuroticism (n = 274,**1**)  Supplementary Tables

Genes (16): ALG5, ARL3, CNNM2, DCAKD, EXOSC8, GPRC5B, HEXIM1, HEXIM2, INKA1, IPO9, MON1A, RBM6, SLC68A1, STAT6, TRIM8, UBA7
Column: 41398_2019_437_MOESM2_ESM.xlsx-Table_S6-Unnamed_3
Caption: summary statistics from five independent GWAS for the following complex traits: Neuroticism (n = 274,**1**)  Supplementary Tables

Genes (10): CD40, FARP1, GNG12, KIRREL3, RABGAP1L, RAP1GAP2, RSRC1, SLC12A5, SLC7A8, STK24
Column: 41398_2019_437_MOESM2_ESM.xlsx-Table_S7-Unnamed_3
Caption: summary statistics from five independent GWAS for the following complex traits: Neuroticism (n = 274,**1**)  Supplementary Tables

Genes (19): CDK10, CHMP1A, DDHD2, DHX36, DSTYK, PIM3, PLPP5, POLR1C, PPP2R3C, PRR12, RBBP5, RCN3, RETREG2, RPL13, RPS11, TUBA4A, ZDHHC2, ZDHHC5, ZNF276
Column: 41398_2019_437_MOESM2_ESM.xlsx-Table_S8-Unnamed_3
Caption: summary statistics from five independent GWAS for the following complex traits: Neuroticism (n = 274,**1**)  Supplementary Tables

Genes (9): CD164, DHX30, DNAJB4, FMNL3, GLCCI1, PURB, RERE, STMP1, ZMIZ2
Column: 41398_2019_437_MOESM2_ESM.xlsx-Table_S9-Unnamed_3
Caption: summary statistics from five independent GWAS for the following complex traits: Neuroticism (n = 274,**1**)  Supplementary Tables

Genes (13): CCDC148, CUL9, DELE1, FAM228B, FKBP1B, LRPPRC, MDGA1, SRF, STAU2, TMEM106C, TMEM41B, UBXN2A, ZNF143
Column: 41398_2019_437_MOESM2_ESM.xlsx-Table_S11-Unnamed_3
Caption: summary statistics from five independent GWAS for the following complex traits: Neuroticism (n = 274,**1**)  Supplementary Tables

Genes (8): FKBP1B, GPRC5B, KIRREL3, KLC1, MDGA1, NEGR1, RAP1GAP2, SLC12A5
Column: 41398_2019_437_MOESM2_ESM.xlsx-Table_S13-Table_S13_Tissue-specific_analysis
Caption: summary statistics from five independent GWAS for the following complex traits: Neuroticism (n = 274,**1**)  Supplementary Tables

Genes (115): ALG5, APOC1, APOC4, ARL3, AS3MT, AZGP1, BCAM, BLOC1S3, CCDC148, CD164, CD40, CDK10, CEACAM19, CEP57, CHMP1A, CNNM2, COA8, CSE1L, CUL9, DCAKD, DDHD2, DELE1, DHX30, DHX36, DNAJB4, DSTYK, EP300, ERBB3, EXOSC8, FAM228B, FARP1, FARSA, FBXO21, FCF1, FKBP1B, FMNL3, GLCCI1, GNAI2, GNG12, GPRC5B, HEXIM1, HEXIM2, HYAL1, INKA1, IP6K2, IPO9, KIRREL3, KLC1, LRPPRC, MDGA1, MON1A, MTRFR, NDUFAF2, NECTIN2, NEGR1, NOLC1, PAFAH1B1, PIM3, PLA2G15, PLPP5, POLR1C, PPP2R3C, PRMT7, PRR12, PTCH1, PTPRF, PURB, PVR, RABGAP1L, RAP1GAP2, RASSF1, RBBP5, RBM6, RCN3, RERE, RETREG2, RGS12, RNF123, RPL13, RPS11, RPS26, RSRC1, SIPA1L1, SLC12A5, SLC68A1, SLC7A8, SMARCC2, SRF, STAT6, STAU1, STAU2, STK24, STMP1, SUOX, SYMPK, TMEM106B, TMEM106C, TMEM41B, TOMM40, TRAPPC6A, TRIM8, TSNARE1, TTC12, TUBA4A, UBA7, UBXN2A, ZDHHC2, ZDHHC5, ZFYVE21, ZMIZ2, ZNF143, ZNF276, ZNF296, ZNF439, ZNFX1
Column: 41398_2019_437_MOESM2_ESM.xlsx-Table_S14-Unnamed_1
Caption: summary statistics from five independent GWAS for the following complex traits: Neuroticism (n = 274,**1**)  Supplementary Tables

Paper: PMC6395652
